Paper: PMC8657619
Gene lists read by software from the paper's tables and supplementary files (Rummagene). Names were converted to human gene symbols, whatever the organism studied; row order is not kept.

Column: DataSheet_1.docx-8-Unnamed_0; DataSheet_1.docx-8-Mothers_age
Caption: an oral swab was collected from newborns. Rational and workflow of sample analysis in **Supplementary Figure 1**  Click here for additional data file
Genes (84): CARD9, IL2RA, AIM2, IFNG, OAS3, TNFSF15, CCL5, CARD6, IFNAR1, IL7, MMP9, TLR2, IL18, IFNL3, OAS2, IFI27, OASL, CLEC5A, CCR3, IL21, TNFRSF18, IFI44, IL23R, MARCO, MMP2, IFNB1, TGFB1, RIPK2, IDO2, OAS1, IFIT5, IRF3, SOD2, TLR4, IL23A, IL1B, IFNA1, TICAM1, IFNL2, CCL2, TYRO3, IL4, ISG15, NOD2, TLR8, IFI6, CCL4, CXCL8, IRF7, FOXP3, IFNL4, IFNLR1, CRK, TLR3, CCR2, CCL3, STAT2, CD36, CCL22, TNFSF9, IL2, TNF, CCR4, IFIT2, SOCS3, RNASEL, IL6, IRF9, IL1A, TLR7, CCR5, TYROBP, IL10, IFNL1, CIITA, BCL2, IDO1, IFIH1, STING1, IL17A, IFIT1, IFI16, IL10RB, IFI35
